Gene lists read by software from the paper's tables and supplementary files (Rummagene). Names were converted to human gene symbols, whatever the organism studied; row order is not kept.

Genes (47): APOE APP ARHGAP19 ARHGAP24 ARHGAP45 ASPH BAIAP2L1 BID CAB39 CCNA2 CD40 CHUK COL1A2 CTH CTNNBIP1 CYBA DAP DDX54 ERLIN1 ERLIN2 FAS GNAQ GOT1 HMGA2 HNRNPDL IDE IFI16 ITPR3 KBTBD7 KRT8 NPM1 PARK7 PPAN-P2RY11 PTEN RDX RWDD1 SDC4 SEMA7A SKI SLK SP110 SPTBN2 SRPRB STAT2 TMEM109 TRIM21 ZFYVE27
Column: JO2020-3676751.nxml--Gene_name
Caption: differential protein of the signal transduction protein in drug-resistant bladder cancer, as shown in **Table 3**  Downregulated proteins with signal transduction function in GO analysis (fold change >1.5, p < 0.05)CD40NPM1FASIFI16BIDDAPCTNNBIP1ASPHAPPGNAQKRT8SP110SDC4COL1A2HNRNPDLCAB39ERLIN2CYBASLKCTHHMGA2SKIBAIAP2L1ARHGAP19PTENCCNA2PARK7APOECHUKTRIM21RWDD1GOT1ZFYVE27SPTBN2SRPRBKBTBD7DDX54PPAN-P2RY11STAT2ITPR3TMEM109ARHGAP45IDERDXSEMA7AARHGAP24ERLIN1

Paper: PMC7204159
